Paper: PMC9748125
Gene lists read by software from the paper's tables and supplementary files (Rummagene). Names were converted to human gene symbols, whatever the organism studied; row order is not kept.

Column: 42003_2022_4206_MOESM4_ESM.xlsx-Suppl_Data_5-UE-DEG-inputset-Unnamed_3
Caption: (MonRC) populations. Individual TB contributions to ARR and MonRC are provided in (Supplementary Data **1**)  Supplementary Data 1 - 19
Genes (405): FSTL5 CCNH DENND5A METRNL MRTFA SIRT4 VGLL2 RAB30 BCL10 HACD1 ZSWIM1 DEDD TTC7B CHRNA10 UBAP1 PCYOX1 SLC29A3 MANF ZNF8 FASTKD5 GADD45A CARHSP1 SMARCD2 HMGCR NR6A1 PFKFB3 SREBF1 CIAPIN1 SEMA6D MFSD2A BAG3 DAG1 SIK3 SLC25A30 THRA CHP1 TPP1 SLC15A4 RAD23A PPP1R3C ATP2A1 ZKSCAN5 GNPTAB ZSWIM3 GRIP2 AHCYL1 WDR12 MAMSTR ETS2 SYNPO2L UCP3 MIEF1 SLC5A6 EIF4G2 TPRG1L DNMT3A COX6A1 PDLIM3 ATF3 GALT FAM117A CENPU SCMH1 ZNF473 SENP6 LDLR GAB1 FXR1 TNFRSF1B SCN1B IGFBP5 MSTN DNAJB9 HMGXB3 HOMER1 DUSP10 SWI5 AKT2 APH1A PPIF IL4R MYLIP PELI1 TPRA1 INPP5A FASTKD4 DENND2B TRAF4 FASTKD3 RARG PERM1 ZNF385A SUPV3L1 USP42 TRAK2 RRAGC ERP29 PER1 PPTC7 VEGFA SLC45A1 UTP3 ZNF276 ST3GAL1 NPC1 NEURL1 CHORDC1 DGKQ HSPA6 TRAFD1 SEPHS2 VWA7 PER3 MACROD1 ARL15 HSPH1 LIN52 TFEB TMEM139 SOS2 GTF2H1 ARHGAP18 GATM CD300LG LYSET TXNRD1 DHX15 PXMP2 FBXL4 PPP1R14C LAPTM4B BCAR1 ATOH8 RRS1 MRPL46 LAP3 SART3 TRMT10C SNAI3 SLC22A4 ZMYM4 MYLK2 NMT1 MAP7D1 ABCD4 PCBP4 ZDHHC2 CYP26B1 MLXIPL SLC25A36 CD36 TUFM PELO TCEA3 TBKBP1 CCDC191 PPARGC1A HSPD1 PROSER2 JPH2 UGP2 BRI3 MAPK12 TEFM ZFYVE19 ZNF76 NDUFS2 SIRT1 MAPRE3 SCAF8 CAMTA1 DND1 MIPEP ADAM15 NTN4 PRKAG3 ZNF200 CPEB1 IRS1 DHCR24 SATB1 NARS2 ANO10 RHOT2 M6PR RTN2 NR1D1 SYNJ2 TBC1D20 ZNF205 HNRNPF SLC22A5 DUSP2 SCPEP1 PPARGC1B RPAP2 DNAJA4 MECOM SETD6 SGCA NCBP2 WHAMM KBTBD2 TACO1 GOT1 PUS3 RBCK1 LDHD DIPK1A IRF2BP2 UBE2G1 NFS1 STAC3 CCDC121 CALM3 LSM14B MAP3K14 WDR81 CLUH FNIP2 TRIM54 SERINC2 GPR157 ADGRL4 ALAD TCTN3 ATL2 FRRS1 TCP11L2 PFKFB2 RASGRP3 VAMP1 RCAN1 MOCS1 SLC31A1 FAM89A GPSM2 ZC3H3 HMOX1 AKAP1 SH3RF2 KAT6B RYK MAP4K3 LRRC42 ADAM9 MTMR4 RNF10 KAT2B NDNF CHST10 PATL1 MRPL15 ENTREP1 ANKRD34B DNAJB4 LMO7 KDM8 GNPDA1 AMPD1 RNF166 TMEM127 PVALB CACNB1 DDIT3 PISD BPNT1 PHYHD1 ZNF189 CAD ANO5 PEBP4 ABRA PPP4R3B SHISA4 ATP1A1 ZHX2 PPP2R3A FIBIN MICALL1 NAGLU NEU1 TUBA4A ADGRA3 IFRD1 ABTB2 MTHFR CRY1 KCTD3 EPS15 CYB5B CKMT2 ODC1 ATP2B2 OSR1 NR1D2 ADCY4 ARID1B GFRA3 KCNJ8 PRR5L LIN37 NFIL3 UBE2E3 SLC2A4 LRRC3B COQ6 SEMA6C HP1BP3 MAPKBP1 FBXO10 OSBPL6 POLR1C PARM1 SYNC CSDE1 DUSP26 NEB ADORA1 FLRT1 LIG3 RBM20 KLF5 RNF13 COA7 NUFIP2 LPIN1 IFI30 ZFAND5 RAB1A ITPRIP TRMT5 ZNF629 TNFRSF11B HNRNPDL TMEM131 CACNA1S LDB1 CTSA FHOD3 CASQ1 PRKAG2 COQ5 ERRFI1 CTNS ART1 ARMC1 NCK1 RBM15 DBP SLC20A1 MTX1 UAP1L1 TGIF1 HDAC9 IDO1 POC5 NFKBIA PPP1R15A MCRS1 CTDSP2 GLB1 PLCL2 ESRRG PPARD ADD3 TEF ZNF655 FAM110B TM4SF1 CBX8 NEO1 YARS1 NOCT ZNF146 PARS2 CCDC181 BRDT CKAP4 MDH1 KTN1 MSH6 DYSF GADD45G ANKRD23 ACSL1 RNF135 TRPM7 GNA13 POLE4 PYGM DNAJB1 CEACAM16 YTHDF2 ZBTB43 SLC19A2 HMOX2 SYNPO CAND1 NABP1 RYR1 DTNBP1 SYTL2 AKIRIN2 IPPK

Column: 42003_2022_4206_MOESM4_ESM.xlsx-Suppl_Data_6-TR-DEG-inputset-Unnamed_3
Caption: (MonRC) populations. Individual TB contributions to ARR and MonRC are provided in (Supplementary Data **1**)  Supplementary Data 1 - 19
Genes (230): ZDHHC2 LAMA2 IQGAP3 UQCC1 MYLK2 KCMF1 LETMD1 PPA2 NXN CMKLR2 ADM MDH1 BRDT IPO9 ABAT PRKAG3 SEMA4D LDHD KHDRBS3 HBEGF SMYD2 KTN1 POLE4 UQCRC2 RTN2 CABP1 CBR4 MLEC MB AMPD1 ZPR1 FAM185A HARS2 NFS1 IDH3A SERINC2 G6PC3 HADHA ACSF3 DLST ACAD11 TPRN PDLIM1 RAD23A IRF2 MARK1 RAB33B CCDC8 MARK4 SENP6 RBCK1 RRAS2 PPP1CA TOMM40L ATPAF1 NUBPL SCN1B KLF5 CAND2 ME2 PTOV1 RNF10 MYADML2 ACADM HIBADH ETFA ALDH5A1 FH EMP2 HDAC1 SHISA2 COQ3 CLYBL APP CCDC121 TBX15 ENHO MAPRE3 TOR3A HK2 TTC7B DLD ZC3H3 ACTR3B GOT2 PIEZO1 TBKBP1 NDUFS2 TUBA4A TSPAN13 COX7A1 SPATS2L CARHSP1 UBE2E3 NDUFV1 ZNF205 LIAS RIOK3 MAN2A2 USP28 TMOD1 DOK5 TRIM45 UBE2Q2 TSFM DDA1 IGFBP5 FAM20A MRPS9 MAF COQ6 MACROD1 RNF166 ATL2 NDUFA10 CKMT2 PYGM TBC1D16 MRPL46 KAT2B KCTD3 DECR1 PSTPIP2 NNT DEDD CHST10 INPP5A SYTL2 PDHX POLR2C CCDC6 NUCB1 L2HGDH MAP7D1 RYK C1QBP MSTN MCAT BEST3 HMOX1 NDUFAF7 MAPRE2 PVALB CEACAM16 SGCA EDC3 LMBR1L TOE1 CCNE1 MBOAT1 BLMH ACADVL SLC25A12 MRPL44 HDDC3 MYOM2 LINGO1 DGKH COQ5 PTCD3 SHISA4 CCDC190 OSBPL6 GOT1 CS GPI FOXRED1 CAMK1 LAP3 PPIF PMS1 SLC39A8 RMND5B TARS2 GFRA3 ALAD COL13A1 VEGFA ZNF385A ACAD10 ECHDC3 HOXC11 STAC3 TBC1D30 ZFAND3 MTERF4 A2M ADD3 CDC37L1 EIF5 ETFDH TUFM SLC35B2 TMEM183A TMEM65 VWA7 NDUFS1 NAPA ADCY5 ATP2A1 IVD KCNJ12 GATM TRAP1 DAG1 IDH2 MTDH LAMC2 PEBP4 SYNDIG1 GOLM1 VEGFC CA14 ASB10 CFAP126 MIPEP NSUN7 CPEB1 HIVEP2 AUP1 SDHA ACADS SUCLA2 NEO1 TMEM8B RMDN3 GATB SYNPO TIAM2 KCNJ11

Column: 42003_2022_4206_MOESM4_ESM.xlsx-Suppl_D8-racing-GwinteR-results-Unnamed_1
Caption: (MonRC) populations. Individual TB contributions to ARR and MonRC are provided in (Supplementary Data **1**)  Supplementary Data 1 - 19
Genes (25): TSPAN13 AHCYL1 CBR4 MYLK2 TCTN3 KTN1 TUBA4A HMOX1 LPIN1 TRIM45 TACO1 SYNDIG1 PFKFB2 HDAC9 NEO1 SMYD2 TOR3A DUSP10 LRRC42 PLCL2 LRRC3B INPP5A IRS1 MYOM2 UQCC1

Column: 42003_2022_4206_MOESM4_ESM.xlsx-Suppl_D10-MonRC-gwinteR-results-Unnamed_1
Caption: (MonRC) populations. Individual TB contributions to ARR and MonRC are provided in (Supplementary Data **1**)  Supplementary Data 1 - 19
Genes (39): MTX1 NXN USP28 APH1A STAC3 ENTREP1 GPR157 ATP1A1 CTDSP2 MOCS1 TBX15 IFI30 ANKRD23 ALAD PELO FNIP2 CTNS CAMTA1 PERM1 SLC31A1 MAP7D1 LMO7 HIVEP2 TPP1 NR6A1 RNF13 ADCY5 MIEF1 KBTBD2 PHYHD1 RBM15 GLB1 DTNBP1 VEGFA KHDRBS3 RAB30 BRI3 PPP2R3A CA14

Column: 42003_2022_4206_MOESM4_ESM.xlsx-Suppl_D15-variants-to-validate-Unnamed_5
Caption: (MonRC) populations. Individual TB contributions to ARR and MonRC are provided in (Supplementary Data **1**)  Supplementary Data 1 - 19
Genes (27): KTN1 INTU LPIN1 NTM KPNA3 MYLK2 CXADR MYOM2 SULT4A1 PPP2R3A SYNDIG1 VEGFA COMP FASTKD1 G6PC2 PKM NPY HDAC9 PPIG TBX15 CBR4 GLB1 ANKRD23 PRCP HMOX1 SLC16A1 ATP1A1

Column: 42003_2022_4206_MOESM4_ESM.xlsx-Suppl_Data17-breed_allele_freqs-Unnamed_2
Caption: (MonRC) populations. Individual TB contributions to ARR and MonRC are provided in (Supplementary Data **1**)  Supplementary Data 1 - 19
Genes (23): MYLK2 ATP1A1 COMP GLB1 G6PC2 NTM CBR4 TBX15 NPY PPIG INTU ANKRD23 PRCP CXADR HDAC9 KTN1 HMOX1 PPP2R3A SYNDIG1 MYOM2 FASTKD1 SLC16A1 LPIN1

Column: 42003_2022_Article_4206.pdf-18-Unnamed_1
Genes (9): NTM MYLK2 SLC16A1 G6PC2 SYNDIG1 FASTKD1 KTN1 PPIG HDAC9
